Paper: PMC12678788
Gene lists read by software from the paper's tables and supplementary files (Rummagene). Names were converted to human gene symbols, whatever the organism studied; row order is not kept.

Column: 41467_2025_65873_MOESM2_ESM.pdf-16-Unnamed_1
Genes (7): IER3IP1 SGPL1 SEMA4B KLF13 LIPA ETS1 BAK1
